Gene lists read by software from the paper's tables and supplementary files (Rummagene). Names were converted to human gene symbols, whatever the organism studied; row order is not kept.

Genes (8): DGAT1, FGGY, GLI4, GML, GPIHBP1, HAL, SPATC1, VPS28
Column: 1471-2156-12-85-S7.XLS-Anno20SigSNPs_main-Gene_Name; 1471-2156-12-85-S6.TSV--Gene_Name
Caption: processed by the Perl program raw2TSV.pl to generate a summary report (see Additional files 6,**7**)  Additional file 7Annotation results of the 20 significant SNPs saved in a worksheet. The summaries of annotation data for the 20 SNPs structured in TSV format are saved in the worksheet for more easily viewing  Click here for file

Paper: PMC3224132
